Source: Rummagene, which extracts columns of genes from supplementary tables. Genes are given as human symbols even where the study used another organism, and not in the table's order.

Genes (9): CXCL10, GAPDH, ICAM1, IFI44, IRF7, SELE, STAT1, TAP1, VCAM1
Column: pone.0046104.s017.doc-0-Human_Gene
Caption: Primers for quantitative RT-PCR analysis of human endothelial inflammatory gene expression. (DOC)  Click here for additional data file

Paper: PMC3464251
